Source: Rummagene, which extracts columns of genes from supplementary tables. Genes are given as human symbols even where the study used another organism, and not in the table's order.

Genes (523): NAB2, ARL5B, FZD5, RASSF2, KRT5, GMFB, FAM222A, ABLIM2, MXRA5, EGR2, CSRP2, ADAMTS20, VASN, GALNT6, EXOC8, USP18, SOCS4, LIFR, GBP4, OASL, UBE2L6, NCOA7, HLA-B, IFI44L, DDX21, ARRDC4, NFIL3, FMNL2, ARF6, KCNE5, CXCL10, CLDN1, LFNG, ISG15, HELB, POSTN, GRIK1, GSC, ONECUT2, RSAD2, UTRN, MX1, ZNF547, SLC16A14, PARP14, NGFR, ZXDA, PSMB9, RLIM, SLC15A2, TSEN54, TENT4B, TRAFD1, MYO10, SH2B3, NUAK2, IFI27, SCN1B, RIMBP2, PIK3AP1, WDFY1, SAMD9, EPSTI1, GAP43, ZNFX1, PLEKHA4, ZXDB, GAS1, CFDP1, PTP4A3, MVP, APOC1, HPSE, C3orf38, SDE2, NEXN, BMI1, NAV3, POU3F2, ACKR3, VAMP5, TLE2, PUS7L, GRIP2, KREMEN1, WIPF3, IFIT1, ANK3, TMEM71, KCTD8, APOL6, CD82, MAFF, OPTN, P4HA2, CIMAP1B, OCIAD2, ADAP1, HLA-DRB1, IL18BP, SOX5, PSMA2, SLC30A1, CXCL2, FEM1C, ZC3H12C, CCL2, BAIAP2, ZNF800, NPY1R, GRB14, BMP2K, CSF1, TMPRSS5, DUSP5, MOB1B, TMA16, DAB1, BACH2, KLF5, GALNT16, NAA15, CX3CL1, THBS1, IGFN1, LONRF2, NAMPT, BGN, SLFN5, ZCCHC2, NPNT, FBXO6, GALNT18, GBP3, CXCL9, FZD4, KCTD21, DSE, RIGI, ARID5A, KCND3, DISP1, IFIT2, CIITA, SOAT1, IFIT5, ICAM1, IFITM2, GRIK3, PLAAT4, AGRN, TTC23L, SCUBE3, KIF5C, FGL2, ARHGAP26, ZNF577, SERPINE1, NLRC5, COL5A1, FZD7, MRPL11, MMP28, SPON2, MR1, B3GAT2, ITK, LONRF1, OAS3, MOB3B, SYNM, GRIA4, HLA-C, CTSS, ARMC1, KBTBD2, IFIH1, WNT16, NOD2, APOBEC3F, KBTBD11, PAQR3, PROX1, KLF6, HLA-E, TLR3, LY6E, PARP10, SELENOP, G0S2, CSAD, MX2, PIANP, IGDCC3, IFITM1, DLL4, LOC102724594, PDP1, MAP7, PLAGL1, VXN, APOE, SLC22A5, GPR88, VCAM1, DBI, RAMP3, ATF3, HAS2, SPOCD1, GLIS3, DYNLT3, DNAH11, CARNMT1, GPX3, IRS2, PCGF5, DOCK8, APOL1, BATF2, PDGFRL, ZNF460, CRB2, SEC24A, ZAR1, PPP1R15A, CXCL11, CCN1, INHBA, TRUB1, SCML1, HSF4, NRXN1, RBM12, C4B, CDH1, APOL4, IFITM3, TNFSF13B, GBP1, RTP4, SLFN12L, SSTR2, PTPRO, PLEKHF1, ADM, ITGA2, RNFT2, CPEB2, RUNX3, PRRT4, FHL2, RNF217, ZNF267, SLC16A9, GTPBP4, TIPARP, KCNK9, PER1, ACP5, SAMD9L, SYT17, PSMB10, AFF3, TNFRSF10B, FOSL2, BST2, RNF19B, DTX3L, HLA-DRA, CYBRD1, SYT12, UBE2D3, RAB39A, ISG20, CHSY1, OSR2, STUM, SEL1L3, CEACAM1, KLF10, MPPED2, NMI, ZNF804A, RNF19A, FAXDC2, ANOS1, DEPP1, USP38, MAFK, EGR3, NXT2, ZC3HAV1, NFATC2, AFF4, RASSF8, SETBP1, FAS, JAK2, HES4, HES5, SMN1, PTGER4, IRF2BP2, NFKB2, BMAL1, IFI35, CCSAP, BCL10, YWHAG, CERS1, DYRK2, ITPRIP, PRDM1, KCNJ10, GRIA3, KIAA0040, TRIM22, LGMN, FRMD4B, POMT2, SUSD6, STARD4, PLEKHF2, APOBEC3G, GPR39, CD274, SYNPO, LAMP3, ASPHD2, LBH, ZNF639, JUND, POLR1F, TF, ZBP1, PRRG4, ALG10B, SLC15A3, YOD1, DAAM2, ABTB1, C4orf54, ZBTB41, GSN, PRRG1, RGS14, GEM, CD2AP, PPP1CB, GCH1, GBP2, CSRNP1, STAT1, PFN2, C1orf21, ITGA11, CARD19, F2R, TMCC3, TRPM3, CENATAC, IL20RA, NOCT, NRSN1, GLRX, VSIR, CXADR, HS3ST3B1, CACNG4, NECTIN3, FOSB, DLC1, CD83, IDO1, KCNN4, MYADM, TAP2, ACSL5, APOL3, EEPD1, CEBPD, CNPY4, CCN2, CPXM1, NFKBIZ, ARHGEF26, ZNF628, CFAP300, SOCS2, IL7, NCAM1, HAPSTR1, STK32B, FBN2, KDM7A, COBL, TIMP4, OTOF, LRRC8B, ARL4A, CMPK2, PLP1, MAP3K3, SHTN1, SOCS3, ADGRA2, FOLR1, LMO2, IRF1, TRMT10C, KLHL15, OAS2, TENT5A, CRACDL, SAMHD1, GDNF, IRAG2, APOL2, GSAP, AMMECR1, PDLIM4, IFI16, C6orf141, DDX60, PLCB4, ASCC3, RNF138, TCAF2, PPTC7, GBP5, TNFRSF12A, IFIT3, SCN1A, TEPSIN, PSEN2, RFLNB, LCLAT1, ATP10A, TMEM229B, GNA13, S1PR3, FAM124A, SRP9, PXDN, KALRN, TRPS1, DDX60L, TSC22D2, PML, UGCG, TNFRSF1B, KATNIP, BEGAIN, VCPIP1, TAP1, WARS1, FAM107A, CISH, RFTN1, SERPING1, MIDEAS, ADAMTS6, SIX1, ZKSCAN2, STING1, ARID5B, IGFBP5, DCUN1D3, COL6A2, BAMBI, ABCE1, SPTY2D1, TGM2, HLA-F, SFMBT2, ETV7, PLA2G2D, MMP9, RND3, MAP1B, RBM15, PLEKHG1, CDK5RAP3, CERS5, NR4A3, TMED7, GCC1, AHR, PARP12, ABTB2, SESN3, DRAM1, SAT1, LGR4, SLAIN2, CYTL1, PSMB8, ZNF441, SHC3, CACNB2, HELZ2, CDH4, UHMK1, SEZ6, PLEKHA7, RUFY4, SPSB4, TRIB1, SPTA1, RBM47, DHRS3, HERC6, PIM1, IRX6, YBX3, ARHGEF37, C21orf91, IL15, PPP1R15B, RUNX2, EXPH5, ZBTB10
Column: 42003_2022_3654_MOESM4_ESM.xlsx-Data_S1-Unnamed_6
Caption: (recently derived from a primary SHH MB tumor23,25) from tumor xenografts previously characterized24 (Fig. **1**)  Supplementary Data 1-10

Genes (530): C4orf54, DDX60L, SFMBT2, ARID5B, SERPINE1, COL6A2, PROX1, MMP28, MAFK, DYNLT3, ADAP1, CX3CL1, MT-ND4, CLDN1, PDP1, SHTN1, ABTB2, APOL1, FRMD4B, TNFRSF12A, VSIR, AFF3, AFF4, KLF6, C21orf91, HLA-F, OASL, SSTR2, F2R, NCOA7, PDGFRL, FAM124A, CCN1, LONRF1, USP38, ZXDA, MX1, GALNT18, IDO1, DEPP1, CNPY4, CACNG4, ARHGEF26, LGR4, TMEM71, PPP1R15B, RLIM, ZNF804A, CSF1, NUAK2, TMCC3, TRMT10C, WDFY1, SPSB4, WARS1, IFIT1, SOX5, YOD1, RNF19B, DTX3L, PLEKHG1, ARF6, SLC15A3, KCNN4, VAMP5, SH2B3, MOB1B, CCL2, NPNT, RUNX2, ITPRIP, C3orf38, BAMBI, SLC30A1, CXCL10, SAMD9, STUM, BMP2K, NAA15, PLCB4, ANK3, HAPSTR1, APOL6, SELENOP, ABCE1, DCUN1D3, UBE2L6, PLA2G2D, TNFSF13B, SETBP1, GLIS3, FOSL2, BGN, GAP43, FOLR1, APOL4, JUND, PLEKHF1, JAK2, RND3, IL20RA, TF, RNF217, AHR, STARD4, COL5A1, ARL4A, FAS, PTP4A3, TRIB1, IL7, AGRN, PLEKHA7, ITGA2, VCAM1, CTSS, LIFR, ITK, KCNK9, PAQR3, SYT17, ARMC1, TMPRSS5, ETV7, PPP1CB, RFLNB, UBE2D3, MT-CO3, FBXO6, KREMEN1, CFDP1, CARD19, IRAG2, HES4, PLAAT4, FZD5, TMA16, IFI27, HLA-E, ASPHD2, RIMBP2, CYTL1, KIAA0040, OAS2, OCIAD2, BST2, SEC24A, IL18BP, BMAL1, YBX3, RAB39A, PSMB9, MXRA5, GRIA4, ATP10A, ZNF639, VXN, MOB3B, KBTBD11, STING1, CD82, EGR3, LMO2, PRRG1, DAAM2, TIMP4, CFAP300, PIM1, GSC, CD2AP, GPR39, SYNM, DLL4, ZNF547, SYT12, ZBTB41, RNF138, CERS5, HLA-DRB1, ZBP1, EXPH5, GCH1, HPSE, NRXN1, HLA-C, CHSY1, NLRC5, TLR3, SESN3, PTPRO, SUSD6, KCTD8, TRIM22, ADM, SLC16A9, PRDM1, APOC1, MYADM, SPOCD1, FEM1C, CPXM1, FZD7, CSAD, SDE2, RGS14, GNA13, LAMP3, DYRK2, ZNFX1, FOSB, LRRC8B, MAP1B, GBP4, MX2, TRPS1, KCND3, CMPK2, S1PR3, SRP9, PUS7L, SLC22A5, ZNF628, CARNMT1, SLAIN2, SLFN12L, PRRT4, PRRG4, PLP1, FAXDC2, TSEN54, ACKR3, C6orf141, CDK5RAP3, SOCS3, ARRDC4, ADGRA2, ALG10B, SPON2, PSEN2, HES5, HLA-DRA, IGFBP5, ACSL5, AMMECR1, ISG15, CEBPD, PARP10, GBP3, KCTD21, PLAGL1, NEXN, OSR2, PML, YWHAG, CXCL2, MMP9, RBM15, KDM7A, FZD4, SCN1B, ANOS1, UGCG, KIF5C, PSMA2, SLC16A14, PCGF5, LCLAT1, ARHGAP26, PFN2, RNF19A, IFIT2, ZKSCAN2, P4HA2, SERPING1, HFE, NAV3, CRB2, RSAD2, PER1, IL15, FAM222A, NCAM1, LY6E, SIX1, MT-ATP8, GEM, CDH4, MIDEAS, NMI, ZXDB, GRIP2, MVP, RIGI, NECTIN3, BAIAP2, TCAF2, HLA-B, TRPM3, EXOC8, HELZ2, CSRNP1, GAS1, NRSN1, CSRP2, ICAM1, GPX3, TNFRSF10B, SEL1L3, TMED7, IRX6, IFI35, USP18, NFKB2, POSTN, ONECUT2, TENT4B, GPR88, IGDCC3, GTPBP4, RASSF8, DNAH11, SPTY2D1, COBL, RBM47, PSMB8, DDX60, SPTA1, CCN2, KRT5, RUNX3, HERC6, ZC3H12C, GSAP, IFI44L, NPY1R, RTP4, PPTC7, DDX21, IFIT3, CD274, IGFN1, NFKBIZ, RASSF2, GCC1, SCN1A, BMI1, FHL2, DLC1, IFI16, OTOF, GMFB, CXADR, KLF5, TEPSIN, APOE, PARP12, GALNT6, IRF2BP2, SAT1, ADAMTS6, PARP14, NXT2, CXCL11, RNFT2, CISH, PLEKHF2, EPSTI1, ZNF441, TAP1, KCNJ10, TGM2, IFIT5, APOBEC3F, ADAMTS20, GALNT16, PIK3AP1, DBI, EEPD1, INHBA, VCPIP1, TNFRSF1B, KLF10, IFITM2, WNT16, CD83, VASN, CYBRD1, SOD2, NFATC2, MRPL11, GDNF, B3GAT2, POLR1F, FAM107A, MPPED2, ZCCHC2, POU3F2, ITGA11, NR4A3, IRS2, GRIK1, ZNF577, NAMPT, CEACAM1, IRF1, SCUBE3, STK32B, ACP5, BEGAIN, APOL2, GBP2, HS3ST3B1, CERS1, CENATAC, MR1, NOD2, SOCS2, TAP2, FGL2, WIPF3, PDLIM4, PTGER4, ASCC3, CACNB2, THBS1, TRUB1, SLC15A2, DRAM1, RUFY4, CCSAP, SOCS4, LFNG, DSE, SHC3, GRIK3, GLRX, CIMAP1B, EGR2, LGMN, KCNE5, RBM12, STAT1, ISG20, TIPARP, TENT5A, POMT2, OAS3, ZNF800, LONRF2, C4B, SOAT1, CPEB2, NGFR, DHRS3, HELB, TRAFD1, SLFN5, MT-ATP6, KATNIP, ZAR1, ARL5B, CRACDL, FBN2, BACH2, SMN1, ABLIM2, C1orf21, SAMD9L, ATF3, KLHL15, PLEKHA4, BCL10, NAB2, TTC23L, GRB14, SEZ6, SYNPO, IFITM3, KALRN, BATF2, OPTN, ZNF460, KBTBD2, TLE2, MAFF, ZBTB10, SCML1, MAP3K3, DAB1, CIITA, DISP1, DUSP5, DOCK8, G0S2, RAMP3, ZNF267, CDH1, IFITM1, GBP1, ARHGEF37, UTRN, PSMB10, TMEM229B, MAP7, APOL3, HSF4, MT-CYB, IFIH1, GSN, CXCL9, PXDN, LOC102724594, GBP5, MYO10, NOCT, PPP1R15A, ZC3HAV1, SAMHD1, LBH, TSC22D2, UHMK1, PIANP, NFIL3, HAS2, APOBEC3G, RFTN1, FMNL2, ARID5A, GRIA3, ABTB1
Column: 42003_2022_3654_MOESM4_ESM.xlsx-Data_S1-Unnamed_7
Caption: (recently derived from a primary SHH MB tumor23,25) from tumor xenografts previously characterized24 (Fig. **1**)  Supplementary Data 1-10

Genes (176): TNF, F3, LITAF, PANX1, PMEPA1, PTPRE, EDN1, LDLR, TNFRSF9, PHLDA1, TNFAIP6, ID2, TNIP2, CFLAR, CXCL3, PLAU, IL6, PLEK, TGIF1, TNIP1, B4GALT5, IER2, PLK2, DENND5A, PTGER4, CD44, RELB, IL7R, FOSL1, NINJ1, IER3, DUSP2, FOSB, B4GALT1, REL, PDE4B, PTX3, NR4A3, LAMB3, ABCA1, NFKB1, BTG1, CD83, CXCL11, LIF, TUBB2A, CEBPD, SAT1, IL23A, KLF9, EHD1, SERPINE1, ATP2B1, DUSP5, SGK1, TNFAIP2, PER1, KLF10, NFIL3, ICOSLG, MARCKS, INHBA, SERPINB8, KLF6, FUT4, IRS2, NFKB2, RNF19B, TNFAIP3, CCNL1, SOCS3, BCL2A1, SPHK1, CCL2, ZFP36, GEM, ICAM1, SMAD3, BMP2, MAP3K8, PHLDA2, PNRC1, TANK, GFPT2, TIPARP, ETS2, STAT5A, IL6ST, NR4A1, NFE2L2, BTG2, JUNB, BTG3, BHLHE40, TSC22D1, NFAT5, CEBPB, BIRC2, NR4A2, IER5, SLC2A3, DRAM1, NFKBIE, IL18, FJX1, RIGI, CSF1, SOD2, JUN, PFKFB3, BIRC3, RHOB, MCL1, KDM6B, CCL5, GADD45A, TAP1, EFNA1, MYC, HBEGF, TNFAIP8, EGR3, EGR2, IL15RA, YRDC, CLCF1, G0S2, DUSP4, MXD1, TRIB1, RIPK2, BCL3, MAP2K3, IFIT2, CXCL2, PTGS2, SLC16A6, IFIH1, DUSP1, RELA, PLAUR, TRAF1, SNN, IRF1, TRIP10, CXCL10, DNAJB4, EGR1, ZC3H12A, GADD45B, KLF2, HES1, SLC2A6, GCH1, IFNGR2, EIF1, PDLIM5, RCAN1, NAMPT, SIK1, ZBTB10, SPSB1, CCND1, FOSL2, JAG1, TNC, BCL6, CDKN1A, KLF4, FOS, SDC4, MAFF, NFKBIA, SQSTM1, PPP1R15A, ATF3
Column: 42003_2022_3654_MOESM4_ESM.xlsx-Data_S4-Supplementary_Data_4_Hallmark_TNFA_signaling_via_NFKB
Caption: (recently derived from a primary SHH MB tumor23,25) from tumor xenografts previously characterized24 (Fig. **1**)  Supplementary Data 1-10

Genes (69): IL15RA, PTPN2, IL18R1, IL10RB, SOCS1, IL13RA1, IFNAR1, MAP3K8, IL6ST, LEPR, HMOX1, PLA2G2A, IL6, CBL, CNTFR, FAS, PTPN1, CD36, CXCL3, PTPN11, IRF1, ACVRL1, IL7, STAT3, TNFRSF21, STAT2, REG1A, GRB2, CXCL10, CCR1, TNFRSF12A, CD44, TNFRSF1A, LTBR, IL2RG, A2M, BAK1, TGFB1, CXCL9, TNF, INHBE, STAM2, CD14, STAT1, ITGA4, CD9, ITGB3, MYD88, SOCS3, IL12RB1, IFNGR1, IL17RA, CD38, IL17RB, IRF9, PDGFC, LTB, IL1R1, TYK2, IFNGR2, OSMR, PIM1, PIK3R5, ACVR1B, HAX1, JUN, CSF1, TNFRSF1B, CXCL11
Column: 42003_2022_3654_MOESM4_ESM.xlsx-Data_S5-Supplementary_Data_5_Hallmark_IL6_JAK_STAT3_signaling
Caption: (recently derived from a primary SHH MB tumor23,25) from tumor xenografts previously characterized24 (Fig. **1**)  Supplementary Data 1-10

Genes (145): HGF, IGF2R, RETSAT, HSPB1, ROCK1, CD44, APP, CTH, PEA15, SOD2, BCL2L1, BID, IFITM3, CASP6, PDCD4, TNFRSF12A, CLU, PTK2, DCN, RHOT2, RARA, GPX3, CDKN1A, TGFB2, CASP9, CFLAR, ATF3, IL6, BGN, LGALS3, PAK1, HMOX1, BCAP31, ANXA1, GCH1, BMF, MMP2, CASP7, TIMP1, PSEN2, IRF1, PPT1, LUM, TIMP3, KRT18, CD14, CDKN1B, ISG20, ERBB2, SLC20A1, IGFBP6, SMAD7, GADD45A, CD2, ENO2, MCL1, CCNA1, XIAP, IER3, PLCB2, BTG3, BMP2, GSN, DAP3, F2R, NEDD9, DPYD, CASP3, PLAT, BCL10, CASP2, TSPO, DFFA, BTG2, CCND2, HMGB2, SAT1, TAP1, SOD1, BCL2L2, BIRC3, CYLD, NEFH, EGR3, EBP, DIABLO, SPTAN1, FDXR, RNASEL, GADD45B, WEE1, PPP2R5B, CAV1, PSEN1, CDK2, GSR, TXNIP, GUCY2D, RHOB, EMP1, FAS, CCND1, PPP3R1, ETF1, BCL2L11, PDGFRB, ADD1, CDC25B, AIFM3, BRCA1, VDAC2, DNM1L, CASP8, FEZ1, LMNA, LEF1, SATB1, GSTM1, CREBBP, IFNGR1, BNIP3L, SQSTM1, CD38, DNAJC3, BAX, TOP2A, IL18, CTNNB1, GPX4, TNF, DNAJA1, MADD, DAP, TGFBR3, BIK, ANKH, RELA, DDIT3, TIMP2, CASP1, TNFSF10, ERBB3, CASP4, JUN, EREG
Column: 42003_2022_3654_MOESM4_ESM.xlsx-Data_S6-Supplementary_Data_6_Hallmark_Apoptosis
Caption: (recently derived from a primary SHH MB tumor23,25) from tumor xenografts previously characterized24 (Fig. **1**)  Supplementary Data 1-10

Genes (156): SMPDL3A, AMIGO2, TRIM14, DCAF6, IGF1R, TDRD7, APBB2, SLC16A6, PSPH, BAZ2B, TTC39A, PMS1, AUTS2, ELOVL5, PDZK1, TCF12, NRIP1, NPEPPS, IFT57, ARMCX1, MGP, MINPP1, OAS1, RASGRP1, OXSM, IFIT1, BST2, IFI6, OAS2, IFI27, AGL, SLC26A2, GOLGA8A, MOCS2, ZNF652, GNL2, IFI44L, ZNF140, PLBD1, GOLGA4, RHOBTB3, ZNF84, ACTR6, STXBP3, BCL2, MYC, NGLY1, UBE2L6, LTN1, SATB2, TFPI, SOX3, ANGEL2, COL9A3, SP100, POT1, QPRT, RNF43, ANXA9, HERC6, IFIT5, ELOVL6, METTL3, LRIG1, PRPF38B, GREB1, JMJD1C, PTBP2, ASS1, KCTD3, LIN7C, TOP2B, KIF5C, TAF2, PDCD4, NOL8, UTP14A, F12, SMAD7, TAP1, ID2, SLC35A5, MAN1A2, MTIF2, ZBTB10, BLNK, AQR, MYLK, CYP26B1, MYB, RIGI, NPY1R, RPRD1A, SNX10, IFI35, IRF9, OAS3, ZNF43, MAFB, ISG15, INPP4B, INPP5F, TFPI2, MPDZ, HSPA4L, CHN1, WIPF1, LPGAT1, DLC1, ATF1, POLI, ELAPOR1, ASCL1, USP18, SGCG, ARMCX3, INSIG2, IRF7, ATP8B1, CBR4, TM4SF1, EGR3, FASTKD1, RSBN1, SYCP2, IFI44, CETN3, RMND1, RALGAPA1, UBA3, ZNF107, JAK2, FTO, IFITM1, LSM7, ALG13, GDAP1, DDX60, NDUFAF1, PRKAR2B, SEC24D, ARMCX5, IFIH1, OASL, FKTN, SAMHD1, SP110, PRMT3, HIRA, MOCOS, ABLIM1, GALC, ABCA12, MYBL1, CASP8, ATF3
Column: 42003_2022_3654_MOESM4_ESM.xlsx-Data_S7-Supplementary_Data_7_Genes_downregulated_with_MEK_upregulation
Caption: (recently derived from a primary SHH MB tumor23,25) from tumor xenografts previously characterized24 (Fig. **1**)  Supplementary Data 1-10

Paper: PMC9283517
